Gene lists read by software from the paper's tables and supplementary files (Rummagene). Names were converted to human gene symbols, whatever the organism studied; row order is not kept.

Genes (1284): A4GALT ABAT ABCA1 ABCA2 ABCA5 ABCA7 ABCC2 ABCD4 ABHD10 ABHD14B ABTB1 ACAA2 ACACB ACAP1 ACAT1 ACBD4 ACCS ACE2 ACOT12 ACOT6 ACP5 ACSM3 ACVR1B ADAM28 ADAMTS10 ADAMTS6 ADD3 ADGRG3 ADGRL1 ADK ADPRS ADSS1 AGBL2 AGBL5 AGPAT3 AGR2 AIG1 AK8 AK9 AKAP7 ALDH1A1 ALDH3B1 ALDOC ALG6 ALKBH6 ALPK1 ALPL AMBRA1 AMDHD1 AMN AMT ANGEL2 ANKRD10 ANKRD45 ANKRD53 ANKRD6 ANKS4B ANO9 ANTXR1 ANXA13 ANXA9 AP4M1 AP5Z1 APBB3 APEH APH1B APLP1 APOBEC1 APP APPL2 AQP5 ARF5 ARGLU1 ARHGAP24 ARL14EP ARL16 ARL3 ARL6 ARMC12 ARMC2 ARMC3 ARMC9 ARMH1 ARRDC3 ARRDC4 ARSA ARSD ARSK ASAP3 ASB15 ASB9 ASS1 ATAT1 ATG10 ATG16L2 ATOH8 ATOSA ATP10B ATP1B1 ATP6V1B1 ATP6V1F ATRAID AVIL AZIN2 B3GALNT1 B3GLCT B4GAT1 B9D1 BABAM2 BAD BBLN BBS12 BBS2 BBS4 BBS7 BCAM BCAS4 BCHE BDH2 BKGD BLNK BLOC1S1 BMAL2 BMF BPHL BPI BPNT1 BRD8 BSG BTBD8 BTD BTF3L4 BTN1A1 C12orf43 C12orf57 C16orf95 C18orf32 C19orf44 C1D C1R C1RL C1S C22orf15 C22orf23 C3 C5orf15 CA13 CA14 CA2 CA9 CABCOCO1 CADPS2 CALCOCO1 CALCOCO2 CALML4 CAMK1 CAPN13 CAPZA2 CARD19 CARF CASD1 CASTOR1 CATSPERG CBR4 CBY1 CCDC107 CCDC13 CCDC136 CCDC14 CCDC148 CCDC157 CCDC159 CCDC160 CCDC171 CCDC181 CCDC186 CCDC191 CCDC198 CCDC28A CCDC30 CCDC57 CCDC90B CCNDBP1 CCNG2 CCPG1 CCS CD47 CD59 CD63 CD82 CDC14A CDC26 CDH16 CDK10 CDKN1B CDPF1 CEBPZOS CENATAC CERK CERKL CES2 CETN2 CFAP119 CFAP126 CFAP20DC CFAP210 CFAP221 CFAP263 CFAP276 CFAP300 CFAP410 CFAP418 CFAP44 CFAP52 CFAP57 CFAP61 CFAP68 CFAP69 CFAP70 CFAP91 CFAP96 CFI CFTR CHCHD2 CHID1 CHMP2A CHN2 CHPT1 CHRM4 CHRNB4 CHRNE CHST1 CHURC1 CIBAR1 CIMAP1B CIMIP2B CIMIP6 CISD1 CITED2 CLBA1 CLDN16 CLDN2 CLHC1 CLIC2 CLIC4 CLK4 CLMN CLTRN CLU CLXN CLYBL CMTM6 COL11A2 COL18A1 COL21A1 COL27A1 COL28A1 COMMD3 COMTD1 COPZ2 COQ6 COQ8A COX11 COX7C COXFA4L3 CPAMD8 CPT1B CRACDL CREB3L4 CREBRF CROT CRY2 CRYAB CRYM CSTPP1 CTNNAL1 CTNNB1 CTPS2 CTSA CTSF CTSH CTSO CTSS CUL7 CXorf38 CYBA CYP20A1 CYP27A1 CYP2U1 CYP39A1 CYP4V2 CYSTM1 DAB2IP DACH1 DAW1 DBP DCPH1 DDO DDX17 DECR1 DEF6 DEGS2 DENND6B DEPTOR DGUOK DHDH DHRS1 DHRS3 DHX40 DISP3 DLEC1 DLG2 DMAC1 DMTF1 DMTN DNAAF1 DNAH1 DNAH11 DNAH6 DNAI1 DNAI4 DNAI7 DNAJB13 DNAJC15 DNAJC22 DOCK11 DOK2 DPCD DPEP1 DPP7 DPY19L3 DPY19L4 DPYD DRAM2 DRC1 DRC10 DRC2 DRC3 DRC7 DRC9 DTWD1 DTX3 DTX4 DUSP22 DYDC2 DYNC2LI1 DYNLL1 DYNLRB2 DYNLT3 DYRK1B DYRK3 E2F5 EBPL ECH1 ECM2 EFCAB6 EFCAB7 EFEMP1 EFHC1 EFNA1 EFNA4 EGF EGFL7 EGFL8 EGR1 EHBP1 EHF EIF4A2 ELAPOR1 ELL3 ELMOD2 ELOVL7 EML1 EML6 ENO4 ENOSF1 ENOX2 ENPP5 EPB41L4A EPHX1 EPHX2 EPOR EPS8 EPS8L1 ERBB2 ERGIC3 ERICH2 ERICH5 ERO1B ETFB ETV1 EVA1B EVC EVC2 EVL EVPL EXD1 EXD3 EXOC7 FABP1 FAM117B FAM149A FAM161B FAM171A2 FAM193B FAM227A FAM234B FAM53A FAM8A1 FARP1 FAXDC2 FBLIM1 FBLN5 FBP1 FBP2 FBXL20 FBXL4 FBXO15 FBXO25 FBXO32 FBXO48 FBXO8 FBXO9 FBXW9 FCGRT FCSK FGFR3 FHIT FKBP8 FLOT1 FMO5 FN1 FNBP1 FOXJ1 FOXO4 FPGT FRAS1 FRG1 FRRS1 FSIP1 FUCA1 FUCA2 FUOM FUT8 FUZ FXYD2 FYCO1 FZD3 GAA GABARAP GABARAPL1 GABARAPL2 GABBR1 GABRA3 GALK1 GALM GALNT11 GALNT12 GAMT GANC GAS2L2 GBA1 GCNT2 GDF9 GDPD1 GGA2 GGH GIGYF1 GJB1 GK GLB1L GLMP GLT8D1 GLYCTK GNA14 GNB5 GNG10 GNPTAB GNPTG GOLIM4 GOLM2 GOLPH3L GPNMB GPR108 GPT GPX1 GRAMD1C GRB7 GSTM4 H2AJ HACD4 HACL1 HADH HARS2 HBP1 HCFC1R1 HDAC10 HDAC11 HDAC5 HEMK1 HERPUD1 HEXB HFE HHAT HIBADH HINT2 HKDC1 HMGCL HNF1B HNF4A HNF4G HOGA1 HOMER3 HOMEZ HOXA1 HOXA13 HOXA2 HOXA3 HOXA5 HOXA6 HOXB13 HOXB2 HOXB3 HOXB4 HOXB8 HOXC4 HOXC5 HPGD HPRT1 HPS3 HSBP1L1 HSD17B14 HSD17B6 HSD17B8 HSPB1 HSPB8 HTR7 HVCN1 HYI HYKK IAH1 ID3 ID4 IDH2 IDH3G IDNK IDO2 IFI30 IFI35 IFNE IFT122 IFT172 IFT22 IFT27 IFT38 IFT43 IFT46 IFT52 IFT56 IFT74 IFT80 IFT81 IFT88 IGF2 IGFBP4 IGFBP6 IGFBP7 IL13RA1 IL17RB ILDR1 INCA1 INPP5E INSYN1 INTS6L IP6K2 IQCK IRAK1BP1 IRF9 IRX3 IRX5 ITGB8 ITIH2 ITM2B ITM2C IVNS1ABP IZUMO1 JARID2 JCHAIN JKAMP KANSL1L KASH5 KAT2B KATNIP KCNH3 KCNJ16 KCNK5 KCNQ1 KCP KCTD1 KDM3A KDM7A KHK KIAA0825 KIAA1614 KIAA1755 KIF12 KIF9 KIFC2 KLC3 KLC4 KLHL14 KLHL24 KLHL3 KLHL7 KRABD3 KRTCAP2 L3MBTL1 LACTB2 LAMP2 LAPTM4A LBH LBX2 LDAH LENG8 LGALS2 LGALS3 LGALS4 LHPP LIAT1 LMBRD1 LMF1 LMNTD2 LPCAT2 LRAT LRGUK LRP1 LRPAP1 LRRC19 LRRC34 LRRC46 LRRC56 LRRC71 LRRC73 LRRC74B LRRIQ1 LRRK2 LSAMP LTBP2 LTBP3 LY6E LYPD6B MACROD1 MAGEF1 MAGT1 MAJIN MAK MAN2C1 MANEA MAP1A MAP1LC3A MAP1LC3B2 MAP3K12 MAP4K1 MAP7D2 MAPDA MAPK15 MAPK8IP1 MAPK8IP3 MAPKBP1 MAPRE3 MAU2 MCCD1 MCM9 MCOLN1 MCOLN3 MCTS1 MED12 MEIG1 METTL22 METTL23 METTL27 MFAP3L MIB2 MICU2 MIEN1 MIER2 MISO1 MLF1 MLH3 MLXIPL MME MMP14 MMRN2 MNS1 MOK MOSPD1 MPC2 MROH1 MRPL36 MSLN MST1R MT-CO1 MT-CO3 MTERF1 MTFMT MTFR1L MTSS1 MUC20 MVB12A MX1 MXD4 MYO1B MYO5C MYO7B MYRF MZF1 N4BP2L1 NAA16 NAA38 NAPRT NAT14 NATD1 NAXE NCKAP5L NDFIP1 NDRG2 NDUFAF3 NDUFB2 NECAB3 NEIL1 NEK11 NEK7 NEK8 NENF NEO1 NFATC4 NFKBIZ NGEF NHERF4 NICN1 NICOL1 NIPAL3 NIPSNAP1 NIPSNAP2 NIPSNAP3A NISCH NIT1 NIT2 NME7 NMRK1 NOTCH3 NPC2 NPDC1 NPHP1 NPHP4 NPR1 NPR2 NR1H3 NSMCE1 NSUN7 NUBPL NUDT12 NUDT13 NUDT8 NUPR1 NUPR2 NXPH2 NYNRIN OBSCN OCIAD1 OCIAD2 ODAD3 ODAD4 ODF2L OGT OLFML2B OPHN1 ORC3 OSCP1 OSR2 OVGP1 P2RX4 PACRGL PAFAH2 PALM PARP8 PATJ PAX2 PAX8 PAXX PBXIP1 PCBD1 PCGF1 PCMTD1 PCMTD2 PCNX4 PCP4L1 PCTP PCYOX1L PDCD4 PDE9A PDGFC PDGFD PDK3 PDZK1 PDZK1IP1 PEMT PEPD PER2 PEX11G PEX2 PEX26 PEX3 PEX7 PFKL PGF PGGHG PHC1 PHKA1 PHPT1 PHTF1 PHYHIPL PIBF1 PIGH PIGK PIGL PIGR PIH1D1 PIH1D2 PIK3IP1 PINK1 PIPOX PITPNM3 PITX2 PKD1L1 PKDCC PKHD1 PKIG PKLR PLA2G6 PLCXD3 PLD3 PLEKHA1 PLEKHA5 PLEKHA7 PLEKHB2 PLPPR2 PLS1 PM20D2 PMM1 PNISR PNP PNPLA7 PNRC1 POC1B PODN POMK POU2AF1 POU2AF2 POU2AF3 PPIC PPIL6 PPM1M PPP1R14D PPP1R1B PPP1R3C PPP2R5A PPT2 PQBP1 PRAM1 PRDX2 PROM1 PROSER2 PRR13 PRR15L PRRX2 PRXL2A PSD PSTPIP2 PTER PTOV1 PTPMT1 PTS PUS10 PYURF RAB24 RAB36 RABAC1 RANBP3L RAP1GAP RARRES1 RARS2 RASA2 RASSF10 RAVER2 RBM5 RBP4 RCBTB2 RCHY1 RDH10 RDH5 REEP3 REEP5 RENBP REPS2 RETREG3 RFXANK RGL1 RGS11 RGS22 RHBDL1 RHOC RHOT2 RHOU RHPN1 RIBC1 RIIAD1 RIMBP2 RIMKLB RIPPLY1 RIPPLY3 RLBP1 RNASE4 RNASEL RNF123 RNF128 RNF13 RNF130 RNF181 RNF215 RNF32 RNF5 RNFT1 ROGDI ROMO1 RPGR RPGRIP1L RPIA RPS6KB2 RRM2B RSBN1 RSPH14 RSPH3 RSPH9 RSRP1 RTP2 RUFY1 RWDD2B RWDD3 RXRB S100A4 SACK1E SALL2 SAMD11 SAMTOR SARAF SAT1 SAYSD1 SBSN SCAMP1 SCAND1 SCARB2 SCFD1 SCG3 SCG5 SCP2 SCTR SDR16C5 SEC14L3 SEC61A2 SELENBP1 SELENOP SEMA4B SEMA4G SEMA6B SEMA6C SENP8 SERHL2 SERPINF2 SETD9 SFI1 SFT2D1 SFTPD SGCE SGPP2 SGSH SGSM2 SH2D3A SHLD2 SHOC2 SIRAL1 SIRT3 SIRT5 SIRT7 SLC16A2 SLC16A4 SLC1A1 SLC1A7 SLC22A11 SLC22A2 SLC25A20 SLC25A21 SLC25A23 SLC25A27 SLC25A36 SLC25A40 SLC26A11 SLC27A1 SLC27A3 SLC2A9 SLC35A1 SLC37A4 SLC38A3 SLC38A9 SLC39A4 SLC41A3 SLC44A4 SLC46A3 SLC51B SLC60A1 SLC6A12 SLC8B1 SLIT3 SMARCA2 SMARCAD1 SMARCD3 SMIM14 SMIM19 SNAPC1 SNCG SNED1 SNX1 SNX13 SNX2 SNX24 SNX32 SORD SOX9 SPA17 SPACA9 SPAG1 SPAG4 SPAG6 SPATA17 SPATA24 SPATA6 SPATA6L SPEF2 SPHK1 SPP1 SPPL2A SPTBN4 SRCIN1 SSBP2 SSC5D ST6GALNAC2 ST7L STAP2 STARD10 STAT3 STK11IP STK3 STOM STRIP2 STUB1 STX7 STXBP3 STYXL1 SUGCT SULF2 SULT1C4 SULT4A1 SUMF1 SUMF2 SUMO1 SUOX SWT1 SYNE4 SYNGAP1 SYT11 SYT13 SYTL2 SZT2 TAF7 TAF9B TASP1 TBC1D23 TBC1D4 TBC1D7 TBCEL TBXAS1 TCEA2 TCEANC TCP11 TCP11L2 TCTN1 TCTN2 TEKT1 TEN1 TEP1 TEX26 TEX9 TGFBI THOC7 THUMPD2 TIA1 TIFA TIGD4 TIMP1 TINAG TJP3 TKFC TM2D1 TM7SF3 TMBIM6 TMC4 TMEM126A TMEM128 TMEM132A TMEM134 TMEM140 TMEM145 TMEM150A TMEM17 TMEM216 TMEM222 TMEM234 TMEM237 TMEM242 TMEM25 TMEM254 TMEM258 TMEM37 TMEM38A TMEM42 TMEM50A TMEM53 TMEM54 TMEM59 TMEM59L TMEM60 TMEM67 TMEM68 TMPRSS6 TMTC4 TMUB2 TNFRSF11A TNFRSF6B TNNI2 TNNI3 TOM1L1 TP53BP1 TP53I3 TPGS1 TPRG1L TPT1 TRAF4 TRAFD1 TRAPPC6A TRIB2 TRIL TRIM13 TRNAU1AP TRPA1 TRPM3 TRPM6 TSC22D4 TSEN15 TSGA10 TSLIG2 TSNAXIP1 TSPAN1 TSPAN15 TSPAN31 TSPAN33 TSPAN5 TSTD1 TTC12 TTC16 TTC21A TTC23L TTC33 TTC38 TTC8 TUBA8 TUSC3 TXNIP UBA7 UBAP1L UBE2E3 UBE2L6 UBL5 UBXN11 UCKL1 UFC1 UFSP2 UGT8 UHRF2 ULK4 UNC119 UNC13B UNC5CL UNC93B1 UPK3B UROD UROS USE1 USH1C USP49 VAMP4 VAMP7 VAX2 VILL VNN1 VPS28 VPS37D VRK3 VSIG10L VWA3A VWA3B WBP1 WDPCP WDR19 WDR41 WDR73 WDR90 WDR93 WFDC2 WFDC3 WNK4 WSB1 XPA YBX2 YIPF1 YIPF2 YIPF4 YPEL3 YPEL5 ZBED8 ZBED8L ZBTB25 ZBTB33 ZC2HC1C ZDHHC1 ZDHHC15 ZDHHC17 ZDHHC20 ZFP14 ZFP62 ZFR2 ZFYVE1 ZKSCAN5 ZMYM2 ZMYND10 ZNF134 ZNF214 ZNF227 ZNF268 ZNF331 ZNF34 ZNF35 ZNF354B ZNF37A ZNF395 ZNF432 ZNF436 ZNF513 ZNF514 ZNF526 ZNF565 ZNF572 ZNF582 ZNF606 ZNF654 ZNF688 ZNF699 ZNF774 ZNF782 ZNF785 ZNF84 ZNF850 ZRANB2 ZRANB3 ZSCAN2
Column: mmc3.xlsx-Table_S2-Unnamed_27

Genes (1415): AARS1 AARS2 AATF ABCB1 ABCB4 ABCB6 ABCC4 ABCE1 ABCF1 ABCF2 ABHD17C ABHD2 ABLIM1 ABR ACACA ACAD9 ACAT2 ACLY ACOT7 ACSL1 ACSL3 ACTG1 ACTN1 ACTN4 ACTR1A ACTR3 ADAMTS9 ADAR ADGRE5 ADGRG6 ADPGK ADRA1B ADSS2 AEN AFDN AFF4 AFG2A AFG3L2 AGO2 AGO3 AGPAT5 AHCTF1 AHNAK AKAP12 AKT1 AKT3 ALDH18A1 ALDH1L2 ALYREF AMD1 AMOTL2 ANAPC1 ANKLE1 ANKRD1 ANKRD11 ANKRD13B ANKRD13C ANKRD13D ANKRD17 ANKRD28 ANKRD50 ANKRD52 ANLN ANO10 ANO4 ANO6 ANP32B AP3D1 APBB2 APC AQR ARFGEF2 ARHGAP1 ARHGAP11A ARHGAP21 ARHGAP23 ARHGAP26 ARHGAP29 ARHGAP35 ARHGDIA ARHGEF16 ARHGEF2 ARHGEF26 ARHGEF5 ARMC6 ARPP19 ARRDC1 ASAP1 ASCC2 ASCC3 ASMTL ASNS ASPM ATAD2 ATAD5 ATF4 ATG101 ATIC ATP11C ATP1B3 ATP2A2 ATP8B1 ATP8B4 ATXN2L AXIN1 B3GALT5 B4GALT2 BAG1 BAG3 BAG5 BAIAP2L1 BAZ1A BAZ1B BCAR1 BCAT1 BCL9L BCLAF1 BDP1 BEND3 BHLHE41 BICDL1 BIN2 BIRC3 BIRC6 BLM BLTP2 BLTP3A BMP2K BMP4 BMS1 BOD1L1 BOP1 BRD4 BRI3BP BTK BUB1 BUB1B BYSL BZW2 C1QBP C1orf198 C2CD2 C6orf132 CABYR CACTIN CAD CALR CALU CAMK2G CAMSAP1 CAMSAP2 CANX CAPRIN1 CARD10 CARS1 CASC3 CAVIN1 CAVIN3 CBX2 CBX5 CCDC137 CCDC6 CCDC80 CCDC86 CCL20 CCM2 CCN1 CCNA2 CCNB3 CCND1 CCND2 CCNE1 CCNF CCNK CCT4 CCT5 CCT8 CD151 CD2AP CD38 CD44 CD55 CDC20 CDC25A CDC25B CDC27 CDC34 CDC37 CDC42BPB CDC42EP1 CDC42EP3 CDC42SE1 CDC45 CDC6 CDCA2 CDCA3 CDCA4 CDCA5 CDCA7L CDCA8 CDCP1 CDH1 CDK12 CDK16 CDK5RAP2 CDK6 CDR2 CDR2L CDS2 CDT1 CDV3 CELF1 CENPE CENPL CENPP CEP128 CEP170 CEP170B CEP55 CEP72 CEP89 CFL2 CHAC1 CHAF1A CHAF1B CHEK1 CHERP CHST11 CHSY1 CIITA CIP2A CIT CKAP2L CKAP4 CKAP5 CLDN4 CLIP1 CLIP2 CLPTM1L CLSPN CLUH CMPK2 CNOT1 CNOT9 COL5A2 COL9A2 COPG1 CORO1C COX10 CP CPAP CPOX CPSF1 CPSF7 CREB3L2 CREG1 CRELD2 CRLF3 CS CSE1L CSF1 CSF2 CSK CSNK1G2 CSNK2A3 CTBS CTDP1 CTH CTNND1 CTPS1 CUEDC1 CUL1 CUL4A CXCL16 CYC1 CYCS CYFIP1 CYFIP2 CYP1A1 CYP1B1 CYP51A1 CYRIB DAPK3 DAZAP1 DCAF1 DCBLD2 DCK DCLK1 DCLRE1B DDB1 DDHD1 DDI2 DDIAS DDIT4 DDX1 DDX18 DDX19A DDX20 DDX21 DDX23 DDX24 DDX27 DDX39A DDX3X DDX46 DDX49 DDX51 DDX54 DENND3 DESI1 DGCR8 DGKD DGKH DGKZ DHCR24 DHCR7 DHDDS DHODH DHX15 DHX30 DHX33 DHX37 DHX38 DHX9 DIAPH1 DIAPH3 DICER1 DLAT DLGAP5 DNA2 DNAJB11 DNAJC11 DNAJC2 DNAJC3 DNAJC5 DNMT1 DOCK4 DOCK5 DOCK7 DOCK9 DOHH DOT1L DPP9 DPYSL2 DPYSL3 DSG2 DSN1 DSP DUS1L DUS3L DUSP10 DUSP4 DUSP8 DYNC1H1 DYNLL2 E2F1 E2F3 E2F4 E2F7 E2F8 ECE1 ECPAS ECT2 EDC3 EDIL3 EDN1 EEF2K EEIG2 EFCAB10 EFTUD2 EGFR EHBP1L1 EHD1 EHD4 EIF1 EIF1AD EIF2AK2 EIF2B1 EIF2S1 EIF2S2 EIF3A EIF3B EIF4A3 EIF4G1 EIF4G2 EIF5 EIF5B ELAC2 ELAVL1 ELL2 ELMO1 EMC1 EMP1 ENAH ENOPH1 ENTPD3 ENTREP3 EPB41L1 EPB41L2 EPHA1 EPHA2 EPHB2 EPRS1 EPS8L2 ERC1 ERCC6L EREG ERMP1 ERO1A ERRFI1 ESM1 ESPL1 ETS1 EVI2B EXO1 EXOC6B EXOSC10 EZH2 F3 FADS2 FADS3 FAM53B FANCD2 FANCM FAR1 FAR2 FARSA FASN FASTKD3 FBL FBXO27 FBXW2 FDFT1 FEN1 FGFBP1 FHIP1A FJX1 FKBP4 FKBP5 FLNA FLT1 FOCAD FOSL1 FOSL2 FOXM1 FOXP4 FOXRED1 FRMD3 FSCN1 FST FSTL3 FTSJ3 FUS FXYD5 G3BP1 G6PD GALE GALNT3 GALNT6 GAN GAPDH GAR1 GAS2L3 GATAD2A GBE1 GBP5 GBP6 GCLC GCLM GCN1 GDI2 GEM GEMIN4 GEMIN5 GFPT1 GINS4 GIPC1 GJB3 GLS GMPS GNA12 GNAI2 GNG2 GNL2 GNL3 GNL3L GOLGA4 GOLM1 GPAM GPATCH4 GPATCH8 GPC1 GPD1L GPD2 GPR68 GPRC5A GPRC5B GPRIN1 GPSM2 GPX2 GRAMD2B GRHL3 GRK2 GRK6 GRPEL1 GRWD1 GSDMD GSK3B GSPT1 GTF2F1 GTPBP4 GTSE1 H2AX HAPSTR1 HASPIN HAUS5 HAUS6 HCFC1 HDAC2 HDGF HDLBP HEATR1 HEATR5A HECTD1 HERC6 HEXIM1 HGH1 HIRA HIVEP1 HK1 HK2 HLCS HMGA1 HMGCR HMMR HMOX1 HNRNPA2B1 HNRNPAB HNRNPD HNRNPM HNRNPR HNRNPU HOOK1 HRAS HS6ST2 HSP90AA1 HSP90AB1 HSP90B1 HSPA4 HSPA5 HSPA9 HSPBP1 HSPD1 HTRA1 HYCC1 HYOU1 IARS1 ICAM1 ICE1 IDH1 IDH3A IDI1 IDO1 IER3 IER5 IFIH1 IFRD1 IGF2BP1 IGFL3 IL15RA IL33R ILF3 IMPDH1 INCENP INHBA INO80E INSIG1 INTS1 INTS8 IPO11 IPO13 IPO4 IPO5 IQGAP3 IRAK1 IRF1 IRS1 ISG20L2 ITGA3 ITPR2 IWS1 JADE1 JADE2 JAG1 JCAD JOSD1 JPT1 JUND KAT2A KCNK1 KCNK6 KCTD5 KCTD9 KDSR KEAP1 KHSRP KIAA0586 KIAA0930 KIF11 KIF14 KIF15 KIF18B KIF1B KIF1C KIF20A KIF20B KIF22 KIF23 KIF2A KIF2C KIF3C KIF5B KIF5C KIFC1 KIFC3 KITLG KLC2 KLF6 KLF7 KNL1 KPNA1 KPNA3 KPNA4 KPNA6 KPNB1 KRT80 KTN1 L3MBTL2 LAMA3 LAMC2 LANCL1 LARP1 LARP4 LARS1 LASP1 LCOR LDLR LEO1 LETM1 LIFR LIG1 LIPG LLGL2 LMNA LMNB1 LMNB2 LMO7 LONP1 LOX LOXL1 LOXL2 LRFN4 LRP11 LRP8 LRPPRC LRRC59 LRRC8A LRRC8D LRRFIP2 LSG1 LSS LTBP1 LUZP1 LYAR MAFF MAK16 MAP2 MAP2K2 MAP2K3 MAP3K9 MAP4 MAP4K4 MAP7D1 MAPK6 MAPKAPK3 MARCKSL1 MARK2 MAST4 MASTL MAZ MBNL1 MBNL2 MCCC2 MCM10 MCM2 MCM3 MCM3AP MCM4 MCM5 MCM6 MCM7 MDFI MDGA1 MDN1 MED1 MED14 MED22 MELK MET MEX3D MFN2 MFSD2A MICAL2 MICALL1 MIEF1 MKI67 MLEC MMP15 MOGS MPHOSPH10 MRM1 MRPL4 MRPS2 MSN MTA2 MTCL1 MTDH MTFR2 MTHFD1L MTHFD2 MTMR2 MTMR4 MTOR MTPN MTREX MVK MYBBP1A MYBL2 MYC MYEF2 MYH9 MYO18A MYO19 MYO1C MYO5A MYO5B MYO9B MYZAP NAA15 NAA25 NABP1 NACC1 NAF1 NALF2 NAP1L4 NARS1 NAT10 NAV2 NAV3 NCAPD2 NCAPD3 NCAPG NCAPG2 NCAPH NCLN NCOR2 NDC1 NDC80 NDNF NDUFAF4 NECTIN1 NEDD9 NEK2 NFE2L3 NFIB NFIC NFKB2 NFKBIA NFKBIB NGF NHSL1 NIBAN2 NIP7 NKAIN1 NKRF NLE1 NMT1 NOB1 NOC2L NOC3L NOC4L NOG NOL10 NOL6 NOL7 NOL8 NOL9 NOLC1 NOM1 NOP14 NOP16 NOP2 NOP56 NOP58 NOTUM NPLOC4 NPNT NQO1 NRG1 NRM NSD1 NSD2 NSUN2 NUAK2 NUB1 NUCKS1 NUCLEOLIN NUDC NUDT19 NUFIP1 NUFIP2 NUMBL NUP107 NUP153 NUP155 NUP160 NUP205 NUP214 NUP50 NUP58 NUP62 NUP85 NUP88 NUP93 NUP98 NUSAP1 NXF1 NXN NXPE3 OAS2 ODC1 ORC1 ORC2 ORC6 OSBPL11 OSBPL3 OSGEP OSGIN1 P3H1 P3H4 P4HA2 P4HB PA2G4 PABIR2 PABPC4 PAFAH1B1 PAICS PAK1 PAK2 PALB2 PALLD PALM2AKAP2 PANX1 PANX2 PARD3 PARP1 PATL1 PAWR PCBP1 PCK2 PCNA PCYT1A PDAP1 PDCD11 PDE12 PDE4B PDGFB PDHA1 PDLIM1 PDLIM7 PDP1 PDP2 PDS5A PDZD8 PEA15 PEF1 PELP1 PES1 PFAS PFKFB3 PFKP PFN1 PFN2 PGAM5 PGP PHF19 PHLDA1 PHRF1 PIK3CB PIM1 PITRM1 PKMYT1 PKP3 PLA2G3 PLA2G4A PLAA PLAGL2 PLCB3 PLD1 PLEC PLEK2 PLEKHO1 PLIN2 PLK1 PLK2 PLK4 PLOD3 PLXNA2 PLXNC1 PMEPA1 PMPCA PNO1 POLA1 POLA2 POLD1 POLE POLR1A POLR1B POLR1G POLR2A POLR3A POLR3B POLR3D POLR3E POLR3G POR PPARD PPARGC1B PPAT PPID PPIF PPIG PPM1G PPP1R15B PPP2R5D PPP6R1 PPRC1 PRC1 PRDM4 PRDX6 PREP PRKAR2A PRKCA PRKX PRMT1 PRMT2IP PRMT5 PROSER1 PRPF19 PRPF4 PRPF40A PRPF8 PRPS2 PRRC1 PRRC2A PRRC2C PSAT1 PSMC1 PSMD1 PSMD11 PSMD12 PSMD2 PSMD3 PSMD7 PSME3 PSME4 PTBP1 PTBP3 PTGER2 PTGFRN PTGR1 PTGS2 PTP4A2 PTPN11 PTPN21 PTPN9 PUM3 PVR PWP1 PYCR1 QSER1 RAB11FIP1 RAB21 RAB31 RAB35 RAB8A RACGAP1 RAD18 RAD23A RAD23B RAD51 RAD51AP1 RAD54L RAD9A RALA RAN RANBP1 RANGAP1 RAP1GDS1 RAP2B RAPGEF1 RAPGEF5 RAPH1 RASAL2 RASSF1 RASSF7 RBM10 RBM14 RBM15 RBM19 RBM28 RBM38 RBM8A RBMS1 RCC1 RCC1L RCC2 RCN1 RDH13 RDX RECQL4 REL RELA RELL1 RETSAT REXO4 RFC5 RFNG RHBDF2 RIF1 RIOK1 RIPK1 RIPK2 RIPOR1 RMND5B RNASE1 RNASEH2B RND3 RNF126 RNF145 RNF19B RNF213 RNPS1 ROCK1 RPS6KA1 RPS6KA3 RPS6KB1 RPTOR RPUSD3 RRBP1 RRP1 RRP12 RRP1B RRP7A RRP8 RRP9 RRS1 RSAD2 RSL1D1 RSPH6A RTTN RUNX2 RUVBL1 RUVBL2 SACK1H SACS SAE1 SAFB SAMD4A SAMD9L SAMM50 SAP30BP SART1 SART3 SASS6 SCAF1 SCAF4 SCARB1 SCD SCEL SCLT1 SCN2B SDAD1 SDC1 SEC23B SEC24D SEC61A1 SEMA7A SEPTIN11 SEPTIN6 SEPTIN9 SERINC5 SERPINB1 SERPINB5 SERPINB8 SERPINE1 SERPINE2 SETD3 SETD7 SF1 SF3A2 SF3B2 SF3B3 SF3B4 SFN SFXN4 SGMS2 SH2B3 SH3BP5 SH3D19 SH3PXD2B SHCBP1 SHMT1 SHMT2 SHQ1 SHROOM3 SIM2 SIN3A SKIL SLC10A3 SLC11A1 SLC12A7 SLC16A1 SLC16A5 SLC19A1 SLC1A5 SLC20A1 SLC25A19 SLC25A24 SLC25A25 SLC25A38 SLC26A2 SLC27A4 SLC2A1 SLC2A6 SLC30A9 SLC35B1 SLC35B4 SLC38A1 SLC38A12 SLC39A14 SLC39A6 SLC3A2 SLC45A4 SLC4A7 SLC6A9 SLC7A1 SLC7A11 SLC7A5 SLC7A6 SLCO3A1 SLK SMAD3 SMARCA4 SMARCC1 SMC1A SMC2 SMC4 SMG5 SMPD4 SMYD5 SNAP29 SNAPC2 SND1 SNRPA SNX10 SNX25 SOAT1 SOCS2 SOS1 SPAG9 SPC25 SPDL1 SPECC1L SPOUT1 SPRYD3 SPTAN1 SPTBN1 SQLE SQSTM1 SRM SRPK1 SRPRA SRRT SSB SSRP1 ST14 ST3GAL1 ST6GALNAC4 STAG1 STARD7 STC1 STIP1 STK10 STK11 STK17A STK4 STRAP STRN STX11 SUPT16H SUPT5H SUPT6H SUV39H1 SWAP70 SYMPK SYNCRIP SYNGR2 SYNJ2 SYNPO TACC2 TACC3 TAF4B TAF5L TAGLN2 TANC1 TAP1 TARDBP TARS1 TASOR2 TBC1D1 TBL1XR1 TBL3 TCERG1 TCF20 TCOF1 TCP1 TEAD1 TENM4 TENT4B TENT5B TFE3 TFG TFRC TGFB2 THBS1 THOP1 THRAP3 THUMPD1 TIAM1 TICAM1 TICRR TIGAR TIMM44 TINAGL1 TJP1 TK1 TKT TLE1 TLN1 TLNRD1 TM4SF1 TMCC1 TMCC3 TMTC1 TNFAIP1 TNFAIP2 TNFAIP3 TNK1 TNPO1 TNPO3 TNRC6B TOMM40 TONSL TOP2A TOP3B TOPBP1 TP53 TP73 TPM4 TPP2 TPR TPX2 TRADD TRAF3 TRAK2 TRANK1 TRAPPC11 TRIB3 TRIM25 TRIM28 TRIM35 TRIM62 TRIM8 TRIOBP TRIP13 TRMT6 TSC22D2 TSLIG3A TTC27 TTC7A TTF2 TTL TTLL12 TUBA4A TUBB TUBB2A TUBB4B TUBB6 TUBG2 TUBGCP2 TXNRD1 TYMS UACA UBAC1 UBAP2 UBAP2L UBE2C UBE2I UBE2M UBE2Q1 UBE2S UBN1 UBP1 UBQLN1 UBTF UCHL1 UCK2 UGCG UHRF1 UMPS UNG UPF1 URB1 URB2 USB1 USP1 USP10 USP12 USP14 USP24 USP31 USP38 USP39 USP4 USP43 USP45 USP7 UTP15 UTP20 UTP6 UXS1 VAC14 VANGL1 VAPB VARS1 VASH2 VCL VCP VDAC1 VEGFC VIM VPS18 VPS53 WAPL WARS1 WDR1 WDR12 WDR3 WDR33 WDR4 WDR43 WDR46 WDR6 WDR62 WDR75 WNK1 WNK2 WNT7A WNT7B WWC3 XIRP1 XPO1 XPO5 XPO6 XPOT YARS1 YARS2 YBX3 YRDC YTHDF2 YWHAG YWHAH ZBED4 ZBTB2 ZC3H18 ZCCHC2 ZDHHC14 ZDHHC3 ZDHHC7 ZFHX3 ZFPM1 ZFR ZMYND19 ZNF217 ZNF367 ZNF462 ZNF507 ZNF593 ZNF598 ZNFX1 ZPR1 ZW10 ZWILCH ZYX
Column: mmc3.xlsx-Table_S2-Unnamed_29

Genes (66): A4GALT ABCB1 ACE2 ACSM3 AK8 AK9 ARHGAP24 ARSD BCAM C1S C3 CA2 CCN2 CDH16 CDKL4 CFI CFTR CHN2 CIRBP CLMN COL18A1 CPM CRY2 DACH1 DAW1 EFEMP1 EFHC1 EGFL7 EMX2 ENPEP FAM149A FARP1 FGFR2 GPC4 GRK3 HKDC1 IGFBP4 KIFC3 LBH LRPAP1 LSAMP MFAP3L MTSS1 NDRG2 NPC2 NUAK2 PDZK1 PDZK1IP1 PLA2G2C PODN PROSER2 RASL11A RIMBP2 SBSN SCG5 SCP2 SDC4 SFTPD SIAE SLC16A12 SLC22A2 SLIT3 ST3GAL6 STXBP4 SYT13 WLS
Column: mmc3.xlsx-Table_S2-Unnamed_31

Genes (66): ACOT7 AK1 APOBR AQP3 ATP8B4 BCAT1 CAPG CD109 CDC6 CDT1 CHTF18 CIP2A CMPK2 COL17A1 CTBS CTSK CYCS CYFIP1 DCK DCLK1 DHCR24 DOCK4 DPYSL3 DSG3 E2F7 ECT2 EDIL3 ENTPD3 EXOC3L1 FADS2 FANCM FAR2 FBLN1 FDPS FXYD5 GEN1 GNG2 GPNMB HYAL1 IGFL3 IL33R LSS LTBP1 MCM5 MDGA1 MGAT4C MMS22L MYBL2 MYL4 MYO15B ORC1 PKMYT1 PLA2G3 PLEKHO1 RESF1 RUNX2 SLAMF9 SLC37A2 SLC52A3 SNAI2 SNRPN SOCS2 ST3GAL1 TMSB4X TUBB2A VIM
Column: mmc3.xlsx-Table_S2-Unnamed_33

Genes (8): ABCB1 ALDOB PM20D2 RIMBP2 THAP5 TMEM41B VEGFA WSB1
Column: mmc3.xlsx-Table_S2-Unnamed_35

Genes (18): BCAT1 CAPG CAPN13 CD109 CDH17 COL17A1 DCLK1 DPYSL3 ENTPD3 GPNMB HR IGFBP6 IL33R LTBP1 MKI67 PLCD1 UPK3B VIM
Column: mmc3.xlsx-Table_S2-Unnamed_37

Paper: PMC7567049 (part 8 of 8)
